Paper: PMC7809409
Gene lists read by software from the paper's tables and supplementary files (Rummagene). Names were converted to human gene symbols, whatever the organism studied; row order is not kept.

Column: 41419_2020_3370_MOESM8_ESM.docx-0-Unnamed_3
Caption: Table S6
Genes (49): AIFM3, P2RX6, HIRA, SLC7A4, CLTCL1, DGCR8, TRMT2A, ZNF74, UFD1, RIMBP3B, PRODH, SEPTIN5, MRPL40, PI4KA, SLC25A1, GNB1L, SCARF2, DGCR6L, ESS2, DCAF5, RIMBP3, RTL10, GSC2, CDC45, ZDHHC8, GP1BB, C22orf39, DGCR6, TANGO2, COMT, TMEM191C, LZTR1, TXNRD2, RTN4R, KLHL22, HIC2, TMEM191B, CRKL, TBX1, RIMBP3C, ARVCF, CLDN5, SNAP29, THAP7, MED15, SERPIND1, DGCR2, RANBP1, TSSK2

Column: 41419_2020_3370_MOESM5_ESM.docx-0-Gene_refGene
Caption: Table S3
Genes (50): GGT5, TAS2R43, BMP5, FAT3, AKT3, CFAP58, AMOT, GOPC, ATP5MC2, EYS, PCDHB14, PCDHB13, IGSF9B, HAS1, OR5L1, SHC3, SUSD2, SLC17A7, KPNA7, SHROOM4, LRRC4B, TSHZ2, KCNA4, TRAPPC8, LPA, PCLO, NUMBL, ZMYND8, TMCO1, MGAM, MTG2, TSNARE1, FAM135B, MYH2, IL23R, TLX2, TUSC1, PARVG, CACNA1A, GJB6, TMEM131, NADK, PRLR, NCOR2, NBPF3, OR10H5, JMJD6, CTCFL, PHF12, STK11IP

Column: 41419_2020_3370_MOESM4_ESM.docx-0-Gene_refGene
Caption: Table S2
Genes (29): CREB3L4, HRAS, TNS1, FRMPD2, CEP192, SPATA31A3, ZNF273, GLI4, ADGRL3, SEMA6A, TAF1L, PLD2, B9D1, CSMD2, FOXP2, ALMS1, RYR2, ASAP2, SNRPC, IRS2, GKAP1, MAD2L1BP, MTMR2, SDS, SAP30, PCDHGA5, ZNF43, ZNF883, NCKAP5

Column: 41419_2020_3370_MOESM9_ESM.docx-0-Unnamed_3
Caption: stringent criteria for the analysis of these data, we identified 51, 29, 52, and 1**7**  Table S7
Genes (60): DUSP19, NFE2L2, CCDC141, ASNSD1, HOXD9, HOXD12, CERKL, ORMDL1, MTX2, ZC3H15, HOXD10, UBE2E3, OSBPL6, NCKAP1, HOXD4, NEUROD1, PRKRA, HOXD13, ITGA4, HOXD11, OSGEPL1, PJVK, SESTD1, ZNF385B, EVX2, DNAJC10, ZNF804A, IFT70A, HOXD3, PDE11A, ATP5MC3, COL3A1, ZSWIM2, ITPRID2, HOXD8, FSIP2, AGPS, FKBP7, PMS1, FAM171B, PPP1R1C, PLEKHA3, WDR75, HOXD1, SLC40A1, ANKAR, PDE1A, CALCRL, TFPI, TTN, ATF2, FRZB, NUP35, CWC22, HNRNPA3, RBM45, COL5A2, GULP1, ITGAV, LNPK

Column: 41419_2020_3370_MOESM3_ESM.docx-0-Gene
Caption: targeted region was 30-fold, and 95% of targeted bases were represented by at least **1**  Table S1
Genes (49): FAM111A, LRIG2, ARHGAP44, ZNF90, CCDC175, SPMIP3, ZFP90, FN1, ASTN2, MPRIP, TEX13A, POTEH, FSCN1, SAXO6, GUCY1A2, DNAH9, RAE1, SPATA31C1, UHRF2, ECSIT, ATP8B3, JPH2, IGLL1, CDCP1, PTF1A, PTPRD, ACCSL, PGA5, TPP1, FMO5, ALMS1, CD226, DLGAP1, TMBIM6, CHLSN, NTRK2, APOBEC3B, B3GNT9, PDE3A, DUXA, PKHD1, FRG2B, ZNF519, MACC1, CR2, MUC4, MICOS10, GALNT17, ACBD5

Column: 41419_2020_3370_MOESM7_ESM.docx-0-Unnamed_3
Caption: The average distinct coverage of each base in the targeted region was 30-fold, and 9**5**  Table S5
Genes (36): EFR3A, CYRIB, RNF139, FER1L6, MYC, FAM91A1, TMEM65, NSMCE2, SACK1A, NDUFB9, ZHX1-C8orf76, HHLA1, TRIB1, NTAQ1, TYW2, SQLE, TATDN1, ASAP1, WASHC5, C8orf76, ZNF572, FBXO32, LRATD2, ADCY8, MTSS1, POU5F1B, ZHX1, KCNQ3, ANXA13, OC90, ATAD2, ZHX2, TBC1D31, GSDMC, KLHL38, DERL1

Column: 41419_2020_3370_MOESM6_ESM.docx-0-Gene_refGene
Caption: alterations in CYH33-resistant cells compared to corresponding parental cells (PRJNA682323). DNA was purified from **4**  Table S4
Genes (166): BBS2, NOL4, GRK4, EIF2AK3, FMO3, LRFN2, HSD3B1, USP44, ITGB5, UBE2L3, CCSER2, POLR3H, AOC1, ACSM5, DBP, PNRC2, SLC41A2, ITGB6, RP1L1, BLTP2, PTPN7, HDDC2, TNKS, INSR, LIAT1, VIPAS39, NLRP4, MAPK9, MRTFB, PNPLA1, E2F4, PCBP1, UBE2T, MUC3A, TVP23A, CLSPN, PPP1R16A, CSF3R, MYH15, TDRD15, BTBD19, ZZEF1, MYH3, AHNAK, PSG5, CYP2C18, AS3MT, PUM3, CYP26B1, OR5D18, SLC17A7, FMN1, CFAP46, MRPS5, VCAM1, ZNF300, PTPRB, PDE1B, COL22A1, OR13C5, TAF1B, GLP2R, HNRNPA3, FOXK1, LAMC1, OSBP2, OR4D11, CHML, PLXNB2, AHNAK2, DHX36, AEBP1, GHSR, STK11, KLHL41, PKD1, SMCHD1, PTPRT, LIN7B, PCDHGB6, RTEL1, FAM186A, RSPH6A, POLRMT, DNAH7, SLC38A2, PCMT1, NECTIN3, MYOT, SLC16A11, LRCH2, ELOA, PADI2, NCOA4, CCDC88C, CHCHD7, EPHB2, LAMA5, ZFHX3, ENTR1, ACVRL1, HIBCH, NCK1, MFHAS1, FNDC1, KIAA0586, EYS, GUCY2F, EEF1G, CLRN2, HPX, TMEM101, DPYD, SUGP1, BLOC1S1, POM121, CCDC9B, UBR3, OR3A2, PCDHB10, SCAF1, CASP8, PLEKHG4, LILRA3, CAPN15, XKR7, NPFFR1, MED12, TTN, USP7, TCF25, ZNF407, DENND1C, SLC39A6, BSCL2, CFAP300, THBS2, USP48, ARRDC1, NLRP13, TNRC6B, CTAGE9, PRSS36, CLIP4, ACAN, SAMD14, MNDA, MYOM1, OR10Q1, ISM2, KYNU, TADA2B, DOP1B, UVRAG, ALG8, LCE2D, ARHGAP44, KPNA6, PLEKHG5, MIA3, NECTIN1, IFT172, CHST8, ZNF648, H2AC15, SACK1F
